Source: Rummagene, which extracts columns of genes from supplementary tables. Genes are given as human symbols even where the study used another organism, and not in the table's order.

Genes (35): SELL, NUMB, IRF9, NLRP6, WLS, IL1RN, SPNS2, KIAA0319, CCNK, SEMA4A, FANCA, HSPA6, RPS6KA5, AP2A1, FCGRT, SRF, WDR48, SOCS1, MFN2, CDK16, ABHD2, CD59, STAT2, PITPNM1, IFI35, PDE2A, F5, SFN, ATP11A, IL33R, FES, CLEC4E, GMIP, LIMK1, SBNO2
Column: SupplementaryTable5RNAseqGroupAvs118.xlsx-GSEA-GO-Unnamed_190
Caption: The PBMC transcriptome data from the CF (**Supplementary Table 5**)

Genes (34): NBN, SLC9A1, PLXNC1, CRISPLD2, LCP2, FKBP8, RARA, ELMO2, UBE2D1, FCGR2A, STX11, RHOG, CDK16, BAK1, WLS, TMED1, HOXA2, SCARF1, RALGAPA2, GPR17, CREB3, NLRC5, IFI6, ADM, PHF1, NBEAL2, IL4R, DISC1, PAK1, NUB1, CADM4, ARRB2, IL10RB, DOCK5
Column: SupplementaryTable5RNAseqGroupAvs118.xlsx-GSEA-GO-Unnamed_191
Caption: The PBMC transcriptome data from the CF (**Supplementary Table 5**)

Genes (33): KLHL21, EPB41L5, PLEKHO2, NFE2L2, DMRTC2, NLRP6, MCL1, NMI, SPAG9, CHRM4, DYSF, IL1R1, HLX, LAT2, ATP6V0D1, STX11, WIPF2, MYH9, CDH4, ARHGAP26, SBNO2, CD274, GPR143, CXCL16, SEC14L1, MYADM, IFIT3, ZBP1, SIGLEC5, PDE2A, RALB, TGFA, SELENOK
Column: SupplementaryTable5RNAseqGroupAvs118.xlsx-GSEA-GO-Unnamed_192
Caption: The PBMC transcriptome data from the CF (**Supplementary Table 5**)

Genes (33): UNC119, SERPING1, CSF2RB, PDE2A, GRINA, VSIR, CXCR3, PDLIM7, TSG101, GBP4, STXBP2, FES, DTX3L, VAV1, ADM, CACNA1D, CR1L, PHF23, SGTA, CD53, PLEKHG6, CRB2, PLAUR, SPRED2, IFIT2, ZBTB7B, CORO7, MCL1, HIP1, PARP9, STX10, YTHDF3, HERC5
Column: SupplementaryTable5RNAseqGroupAvs118.xlsx-GSEA-GO-Unnamed_193
Caption: The PBMC transcriptome data from the CF (**Supplementary Table 5**)

Genes (33): CCN3, ASTL, FFAR2, CARD16, RALB, SYAP1, GBP6, SIRPB1, DUSP1, HLX, IFITM1, CYRIB, ARAP3, ERGIC1, ATP6V0D1, IFNL1, MCTP1, PDCD1, SCARF1, PLAU, DISC1, LAMP2, FAS, PSMB10, CSF3R, SPRTN, SIN3A, IRF9, LAMTOR4, FCGRT, SEC14L1, USF1, CDC34
Column: SupplementaryTable5RNAseqGroupAvs118.xlsx-GSEA-GO-Unnamed_194
Caption: The PBMC transcriptome data from the CF (**Supplementary Table 5**)

Genes (33): KLF4, MFN2, LMAN1L, LIMK1, LRG1, PINK1, FGR, PSME2, ADCY4, RB1CC1, UNC93B1, SDCBP, TRIM25, ZBTB7B, CCNK, ANGPT1, FAP, TNFSF14, ATP6V0B, SESN2, TAGAP, IL10RB, RAB40C, HERC5, CRYBA1, SH2B2, MYH10, TCIRG1, ARL8A, AGO2, PDCD1, GBP7, GPR17
Column: SupplementaryTable5RNAseqGroupAvs118.xlsx-GSEA-GO-Unnamed_195
Caption: The PBMC transcriptome data from the CF (**Supplementary Table 5**)

Genes (32): PLXNC1, MCL1, IFI6, SIPA1L2, BID, CCDC88B, GAA, PTP4A3, GZMM, MYADM, MAPK13, RAB8A, FCGR1A, ACE2, CDIPT, CADM4, IFNGR1, EP300, C1R, PYGL, CACUL1, SPATA2, RAB33B, BTNL8, MEFV, AGTRAP, RAB3A, SIN3A, APOA2, RNF149, PSME1, RNF31
Column: SupplementaryTable5RNAseqGroupAvs118.xlsx-GSEA-GO-Unnamed_196
Caption: The PBMC transcriptome data from the CF (**Supplementary Table 5**)

Genes (32): GLUL, ST3GAL4, ANGPT1, C1RL, NPC2, DENND1A, SOCS1, CAMKK1, SLC2A3, RICTOR, ITGAX, RBCK1, CHST11, CDKN2D, HYAL2, PTP4A3, IGF2R, IFIT5, PSMB9, CTSA, CASP4, UNC93B1, LITAF, SPATA2, SDF4, RAB5A, LCP2, SPRY3, SPRED2, KIF1B, RARA, ABCD1
Column: SupplementaryTable5RNAseqGroupAvs118.xlsx-GSEA-GO-Unnamed_197
Caption: The PBMC transcriptome data from the CF (**Supplementary Table 5**)

Genes (31): GSDMD, TRIM22, SESN2, NCF2, ZC3HAV1, EDN1, EPHB1, ADGRG3, FCAR, CREB3, PSMB3, PPIF, CASP5, IL15RA, RGS14, DUSP2, ST3GAL2, ZYX, C1R, BAIAP2, BLOC1S6, WBP2, P2RX1, TREM1, GPR143, CCRL2, LCP2, RNF13, TNK2, FZD5, MNT
Column: SupplementaryTable5RNAseqGroupAvs118.xlsx-GSEA-GO-Unnamed_198
Caption: The PBMC transcriptome data from the CF (**Supplementary Table 5**)

Genes (31): RHOF, ADORA2A, C1RL, CD274, DNAJC3, PIK3CD, PPP1R15A, RASGRP4, LIN7A, IFITM1, IL17C, DNAJB6, GCH1, MYADM, SH3BP5, METRNL, PP2D1, TLR1, NLRC5, ELF4, IL33R, RNF40, RAB20, SPNS2, KPTN, SCARF1, CLEC7A, CD58, TLR6, GPR84, SLC35A2
Column: SupplementaryTable5RNAseqGroupAvs118.xlsx-GSEA-GO-Unnamed_199
Caption: The PBMC transcriptome data from the CF (**Supplementary Table 5**)

Genes (30): SPI1, TNFAIP2, SAMSN1, CSK, CD63, ANXA3, CREBRF, MCEMP1, DSE, CTSD, GZMM, PSD, RAB11FIP1, INHBB, CEACAM1, RNF149, RNF185, SPAG9, APOA2, TLR6, S100P, TLR1, B4GALT1, CHMP2A, LY96, PSENEN, EP300, ARAP1, NAIP, TRIM21
Column: SupplementaryTable5RNAseqGroupAvs118.xlsx-GSEA-GO-Unnamed_200
Caption: The PBMC transcriptome data from the CF (**Supplementary Table 5**)

Genes (31): TAGLN2, FOXO3, CHMP4B, LTBR, ABCD1, CHPF2, RHOV, FERMT3, OSM, TREM1, ATP6V0C, GPR65, RXRA, NCF4, SPRY3, NCF2, ADGRE3, RAF1, USF1, RANBP2, PDCD1LG2, IFIT5, SGTA, PDE2A, INPP5K, RND2, TREML2, CREBBP, SEC16A, TYK2, TLR1
Column: SupplementaryTable5RNAseqGroupAvs118.xlsx-GSEA-GO-Unnamed_201
Caption: The PBMC transcriptome data from the CF (**Supplementary Table 5**)

Genes (31): PDE4B, PREX1, GRINA, CISH, FAS, CCDC88B, SRPK1, MDK, EPHB1, MGAM, CXCR3, CTSD, RAF1, CNIH2, MEFV, CACNA1D, KDM6B, CSNK1D, TREML4, LILRA5, CHMP2B, KREMEN1, LTC4S, CHMP4B, DUSP2, SELPLG, NAV3, SAMD8, ZC3HAV1, GBP2, MAP2K7
Column: SupplementaryTable5RNAseqGroupAvs118.xlsx-GSEA-GO-Unnamed_202
Caption: The PBMC transcriptome data from the CF (**Supplementary Table 5**)

Genes (31): PP2D1, TMEM119, CCRL2, H2BC4, GAB2, CEACAM3, HRH2, STX3, SOCS3, RAB1A, LILRA5, PACSIN2, GPSM3, TNFSF14, COL18A1, VSIR, IDO1, PIM2, PFKFB2, RGS2, DOK3, LPCAT2, RB1CC1, EXOSC4, KPTN, CNGB1, GNA15, BST1, MT2A, LDLR, SPNS2
Column: SupplementaryTable5RNAseqGroupAvs118.xlsx-GSEA-GO-Unnamed_203
Caption: The PBMC transcriptome data from the CF (**Supplementary Table 5**)

Genes (30): GLIPR2, CHRNB2, CREBBP, SEMA7A, PARP14, SEPTIN4, CXCL8, PREX1, ADGRE2, H2BC12, NFASC, LTBR, CSF3R, STK40, CDC34, BID, OSGIN1, LAMTOR4, B3GNT5, LRRK2, IVNS1ABP, ITGA1, CASP5, ITGB2, RP2, SAMSN1, MAP3K8, CYSTM1, NOTCH1, IFI30
Column: SupplementaryTable5RNAseqGroupAvs118.xlsx-GSEA-GO-Unnamed_204
Caption: The PBMC transcriptome data from the CF (**Supplementary Table 5**)

Genes (29): ELMO2, C9orf72, ICAM5, USP10, TNFRSF1A, PADI4, SQSTM1, RAB1A, TLR10, HLX, CEBPB, SLPI, TRIB1, FSCN1, PTPRN2, BMF, A3GALT2, SIN3A, IFI35, RARA, G6PD, RAB5C, PIK3AP1, GSN, GNA13, PTP4A3, ZFP36L1, SPRED2, ADORA2A
Column: SupplementaryTable5RNAseqGroupAvs118.xlsx-GSEA-GO-Unnamed_205
Caption: The PBMC transcriptome data from the CF (**Supplementary Table 5**)

Genes (30): ECE1, ADAR, APOL1, NUB1, TNFSF14, ISG15, ATP11A, TNFRSF1A, SH3BP1, NHERF4, CMTM6, CDC34, TNIP1, LPAR2, FLOT2, MPP1, PILRA, NLRP6, ACE2, LOXL1, TREM1, OAZ1, RNF24, PELI2, ZFP36L1, TYROBP, SRF, GBP5, RNF13, BRAT1
Column: SupplementaryTable5RNAseqGroupAvs118.xlsx-GSEA-GO-Unnamed_206
Caption: The PBMC transcriptome data from the CF (**Supplementary Table 5**)

Genes (30): OAZ2, SPNS2, NR1H2, GGT1, TMEM132A, S1PR4, RND2, MAPK13, BAIAP2, NAV3, HERC5, EFNB2, RAP1GAP, NBEAL2, UBR2, CXCL16, SMPDL3B, ARID5A, TMF1, LIMK1, NDST1, PIM2, TOM1, PPP1R15A, GBP5, NFAM1, USP10, MYH9, KLF5, PPP1R9B
Column: SupplementaryTable5RNAseqGroupAvs118.xlsx-GSEA-GO-Unnamed_207
Caption: The PBMC transcriptome data from the CF (**Supplementary Table 5**)

Genes (29): RALBP1, HCAR2, GBP4, ZFP36L1, TMEM127, IL1RAP, ROPN1L, ZFP36, ADRA2B, SAMSN1, PPP1R15A, RNF185, DGAT1, ADM, B3GNT8, CXCL16, RELL1, DAPK2, LILRB2, TNFAIP6, F12, TSPO, BSG, MSRB1, ALPK1, NR1H2, TBC1D30, SIGLEC5, SBNO2
Column: SupplementaryTable5RNAseqGroupAvs118.xlsx-GSEA-GO-Unnamed_208
Caption: The PBMC transcriptome data from the CF (**Supplementary Table 5**)

Genes (28): ANPEP, CD53, SIPA1, HCRTR1, MVP, CSF2RB, PTPN6, PDCD1LG2, IL1RAP, MPP1, IL1RN, RANBP2, TIFA, TBC1D10B, FFAR3, GBP6, PADI2, FOXO3, RNF185, MGRN1, SELPLG, SH3BP5, BAIAP2, NUAK2, RCN3, HCAR2, ST6GALNAC2, CA4
Column: SupplementaryTable5RNAseqGroupAvs118.xlsx-GSEA-GO-Unnamed_209
Caption: The PBMC transcriptome data from the CF (**Supplementary Table 5**)

Genes (28): PIK3R5, PPP1R15B, SIPA1L1, GBP7, STAT2, IL1RN, IL31RA, GNAI3, LAMP2, SEMA4A, OSM, EFNB2, CSNK1D, VPS9D1, S100P, GRB2, WWC3, JUNB, GCNT7, RBCK1, TREML4, GSDMD, SLC7A5, BRI3, VDR, LTBR, LIMK1, IL1R1
Column: SupplementaryTable5RNAseqGroupAvs118.xlsx-GSEA-GO-Unnamed_210
Caption: The PBMC transcriptome data from the CF (**Supplementary Table 5**)

Genes (29): GGT5, OSM, RAB24, CCDC88B, TYROBP, TMEM119, FERMT3, SH2D3C, GNA13, HAMP, SEMG1, ELMO2, ADAP1, CEBPB, NAMPT, CARD19, RAC2, HIF1A, MYO9B, ITPRIP, CNGB1, IFNL1, UBE2D1, TICAM1, ARL8A, CKLF, UPF1, TMEM167B, ATP6V0D1
Column: SupplementaryTable5RNAseqGroupAvs118.xlsx-GSEA-GO-Unnamed_211
Caption: The PBMC transcriptome data from the CF (**Supplementary Table 5**)

Genes (29): ACE2, GMIP, ABHD2, LILRA5, IL1R2, IL1RN, GAA, RGL3, ZBTB7B, KIRREL3, MUC5B, SH2D3A, POLB, SEMA4D, PARD6A, FOXO3, PLAGL1, RALB, ZFP36L1, RAPGEF2, PGLYRP1, CD46, STX10, WIPF2, PDCD4, PELI2, HIF1A, CKAP4, IGF2R
Column: SupplementaryTable5RNAseqGroupAvs118.xlsx-GSEA-GO-Unnamed_212
Caption: The PBMC transcriptome data from the CF (**Supplementary Table 5**)

Genes (29): DCP1A, ICAM3, SDF4, NDST1, SH2B2, BCL10, TMF1, PPM1F, SERPING1, PDCD4, IL1R2, PPP1R9B, ITGB4, GLIPR2, HAMP, SLC15A4, LAMP3, GATA1, NFKBIE, STAT5A, SPRED2, CXCR3, CR1L, EHD4, SLC2A3, RALGAPA2, MCL1, PRELID1, CHMP4B
Column: SupplementaryTable5RNAseqGroupAvs118.xlsx-GSEA-GO-Unnamed_213
Caption: The PBMC transcriptome data from the CF (**Supplementary Table 5**)

Genes (28): PLCG2, RAB1A, TREX1, PANX2, FCAR, BMP2, ARHGAP26, SORT1, MID1IP1, STAT5A, PDCD1, CHMP2B, ESRRA, IRAG2, GZMM, ACSL1, PLET1, EPG5, CAMKK2, STX3, RELL1, SREBF1, UBE2B, SEMA3C, ZDHHC19, CCRL2, ROPN1L, SART1
Column: SupplementaryTable5RNAseqGroupAvs118.xlsx-GSEA-GO-Unnamed_214
Caption: The PBMC transcriptome data from the CF (**Supplementary Table 5**)

Genes (29): ATF3, SMPDL3B, IFIT5, CSF3R, LATS2, RASSF5, HCRTR1, BCL3, SLC9A1, ZMIZ1, RGS14, EHD4, NOTCH1, TRAFD1, LAMP3, CTSA, DDIT3, AGPAT2, PLEKHG6, MAP1LC3A, ALOX5AP, IL1RAP, GPR84, MCAM, SEMA3B, HK2, ZDHHC18, NIBAN1, RAB1A
Column: SupplementaryTable5RNAseqGroupAvs118.xlsx-GSEA-GO-Unnamed_215
Caption: The PBMC transcriptome data from the CF (**Supplementary Table 5**)

Genes (25): SFN, NOTCH1, MCEMP1, LAPTM5, SHOC2, TLR10, ZC3HAV1, STX1A, FAP, KDM5B, LAMB3, DCST1, TGFA, TNFRSF8, ZDHHC12, ZSWIM8, GATA1, LCP1, RILP, UPF1, ARRB2, SH2D3C, ARAP3, TREM1, FES
Column: SupplementaryTable5RNAseqGroupAvs118.xlsx-GSEA-GO-Unnamed_216
Caption: The PBMC transcriptome data from the CF (**Supplementary Table 5**)

Genes (28): DTX3L, DUSP1, RNF144B, ARF1, TRAFD1, SERPINB1, INPP5J, TAGAP, BAIAP2L1, SH2D3A, GGA1, FSCN1, EXOSC4, PPP1R15B, ADGRE3, PDCD1LG2, SART1, TLR10, CHGA, PHTF1, SFN, CLRN1, FKBP8, GDF15, HIP1, SCN3B, ZSWIM4, NLRP6
Column: SupplementaryTable5RNAseqGroupAvs118.xlsx-GSEA-GO-Unnamed_217
Caption: The PBMC transcriptome data from the CF (**Supplementary Table 5**)

Genes (27): CAMKK2, IL1R2, SH2B2, LAMTOR4, NLRP6, SEC14L1, RAB1B, NDE1, MGAM, TP53BP2, CREG2, GJB6, TRAF7, WARS1, FKBP8, MME, PIM1, G0S2, ROCK1, PDCD1, STK40, PDE4B, SIPA1L2, ELF4, FAP, MAP2K7, TMF1
Column: SupplementaryTable5RNAseqGroupAvs118.xlsx-GSEA-GO-Unnamed_218
Caption: The PBMC transcriptome data from the CF (**Supplementary Table 5**)

Genes (27): DRC1, YIPF3, BTNL8, IL18RAP, HERC5, INKA2, NECAB2, NIBAN1, MFN2, MPP1, FOS, TRIB1, RNF31, NLRP6, KLF4, CD63, CHRNB2, CANT1, ACSL1, EIF5A, ADM, C9orf72, NR1I3, TMF1, DOK3, F12, IL1R2
Column: SupplementaryTable5RNAseqGroupAvs118.xlsx-GSEA-GO-Unnamed_219
Caption: The PBMC transcriptome data from the CF (**Supplementary Table 5**)

Genes (24): CCN3, TSG101, CCNG2, TNFRSF4, ATP6V0C, ADM, BAIAP3, JARID2, STAT5A, HCRTR1, MYADM, CYSTM1, PLSCR1, SIN3A, CMPK2, BMF, C9orf72, SIGLEC10, MVP, ABCD1, MAPK13, RBCK1, MIIP, SEMA3B
Column: SupplementaryTable5RNAseqGroupAvs118.xlsx-GSEA-GO-Unnamed_220
Caption: The PBMC transcriptome data from the CF (**Supplementary Table 5**)

Genes (25): RAB5C, PLAGL2, TNFSF10, S100P, CXCL1, DNAH17, NFKB2, CCNJL, ZSWIM8, NADK, SIRT2, MVP, PRDM5, GHRL, STAT2, DENND1A, PIM1, CCN3, UNC93B1, SIGLEC10, GBP1, LRG1, NFKBIB, OSM, SPATA2
Column: SupplementaryTable5RNAseqGroupAvs118.xlsx-GSEA-GO-Unnamed_221
Caption: The PBMC transcriptome data from the CF (**Supplementary Table 5**)

Genes (25): BBC3, TNK2, ANKS1A, PARD6A, H3C1, C1R, GPR143, CDA, HSH2D, INHBB, HIF1A, GHRL, CCNL1, METRNL, GPR27, SIRPA, CTSA, CMTM6, NCF1, HAMP, ZSWIM4, ECE1, MAP3K3, ALPL, STAT2
Column: SupplementaryTable5RNAseqGroupAvs118.xlsx-GSEA-GO-Unnamed_222
Caption: The PBMC transcriptome data from the CF (**Supplementary Table 5**)

Genes (23): TOM1, CDK7, IRAK2, NCF2, NAV3, H3C4, NAIP, INHBB, BST1, IER2, PIAS4, TNFSF13B, INPP5J, C1RL, RAB8B, LIMS2, QSOX1, PLN, ADM, KPTN, UBE2B, KLF5, SLK
Column: SupplementaryTable5RNAseqGroupAvs118.xlsx-GSEA-GO-Unnamed_223
Caption: The PBMC transcriptome data from the CF (**Supplementary Table 5**)

Genes (24): LMTK2, NEDD9, CXCL16, CD274, NCF2, DISC1, UNC13D, DEDD2, DGAT1, ATF3, GNAI3, PSD, SOD2, MAP3K3, RERE, AANAT, WARS1, GLA, DUSP1, VEGFA, KDM6B, IFI6, INPP5J, GZMM
Column: SupplementaryTable5RNAseqGroupAvs118.xlsx-GSEA-GO-Unnamed_224
Caption: The PBMC transcriptome data from the CF (**Supplementary Table 5**)

Genes (25): IL1R1, SHOC2, WARS1, CASS4, IFIT5, BIK, HSD3B7, RHOV, ANPEP, CRYBA1, RAB20, SERPINB1, SCARF1, PLK3, IMPDH1, SRPK1, MYH10, HDAC5, SKIL, PIAS4, CASP4, AQP9, BAD, INKA2, CISH
Column: SupplementaryTable5RNAseqGroupAvs118.xlsx-GSEA-GO-Unnamed_225
Caption: The PBMC transcriptome data from the CF (**Supplementary Table 5**)

Genes (25): CCNG2, FES, RANBP2, SLC16A3, S100A11, NAMPT, USF1, RAB43, DNAJA1, HTRA2, IER3, ADORA2A, TNFSF13B, ZC3HAV1, H2BC4, SOD2, FGF13, SRGN, GRB2, SELPLG, RASGRP4, AP2A1, BRI3, INKA2, SDK1
Column: SupplementaryTable5RNAseqGroupAvs118.xlsx-GSEA-GO-Unnamed_226
Caption: The PBMC transcriptome data from the CF (**Supplementary Table 5**)

Genes (25): CADM4, H2BC12, GHRL, RAB24, FTH1, BIN3, CALCOCO2, DNAJB6, GPR17, PLEKHM1, ARAP1, LCP2, XRN1, EXOSC4, KREMEN1, STAT3, SLC7A5, SEMA4A, MAPK13, CCNJL, CCNG2, UNC119, SKIL, ACTN1, BAP1
Column: SupplementaryTable5RNAseqGroupAvs118.xlsx-GSEA-GO-Unnamed_227
Caption: The PBMC transcriptome data from the CF (**Supplementary Table 5**)

Genes (24): BAIAP2, PPM1F, ALDOA, EHD4, RPS6KA5, UNC5A, ADAM17, GPR65, NFE2L2, PADI4, DNAJB9, SLC26A8, SYAP1, CKAP4, NAPA, DGAT2, CDKN2D, CCNJL, TNFRSF4, SPATA2, CHRNB2, ZFP36L1, CCNL1, HTRA2
Column: SupplementaryTable5RNAseqGroupAvs118.xlsx-GSEA-GO-Unnamed_228
Caption: The PBMC transcriptome data from the CF (**Supplementary Table 5**)

Genes (24): CDK7, PIM1, BATF2, SESN2, FOLR3, SLC15A4, CXCR3, RILP, ADCY4, APOL1, PPIF, PSENEN, CKLF, INSIG1, IFIT3, PLEK, NMI, TNFRSF8, MBOAT7, SEMA3C, CHRNB2, CCNL1, BAP1, HMGCS1
Column: SupplementaryTable5RNAseqGroupAvs118.xlsx-GSEA-GO-Unnamed_229
Caption: The PBMC transcriptome data from the CF (**Supplementary Table 5**)

Genes (24): RICTOR, CDK7, CACUL1, ADIPOR1, ARID5A, QPCT, IFIT2, HCAR2, MYH9, NCF4, GGA1, SMTNL1, FMNL1, MAPKAPK2, VPS18, TSPO, PFKFB3, TP53BP2, FUT7, IRAG2, LPIN2, CLEC7A, MYADM, CSF3R
Column: SupplementaryTable5RNAseqGroupAvs118.xlsx-GSEA-GO-Unnamed_230
Caption: The PBMC transcriptome data from the CF (**Supplementary Table 5**)

Genes (25): YPEL5, RAB33B, SMCHD1, KLF16, PFKFB4, ALPK1, IVNS1ABP, CASP5, RAB1B, NAIP, EP300, FERMT3, LTC4S, FURIN, LMTK2, PLAGL2, ZBP1, CTSA, MSRB1, ZMIZ1, SQSTM1, DNAAF11, TNFSF14, FAM89B, CAMKK1
Column: SupplementaryTable5RNAseqGroupAvs118.xlsx-GSEA-GO-Unnamed_231
Caption: The PBMC transcriptome data from the CF (**Supplementary Table 5**)

Genes (24): FES, METRNL, PANX2, PELI2, CAMSAP3, TFG, TOPORS, PRDX5, PIK3CD, CYREN, MAP3K8, TREML2, SEMG1, ADRA2B, IKBKG, BAD, RNF149, KCNE1, FTL, NCOA2, CFAP43, IL31RA, SGK1, EIF5A
Column: SupplementaryTable5RNAseqGroupAvs118.xlsx-GSEA-GO-Unnamed_232
Caption: The PBMC transcriptome data from the CF (**Supplementary Table 5**)

Genes (22): ZFP36L1, EMD, CCDC88B, HSD11B2, RSPH9, SERPINB1, DCUN1D3, LYPD8, PLTP, EHD1, CREBRF, ITPRIP, GNA15, ARF1, NFKBIA, SPRY3, BCL2A1, IL10RB, PIM2, GCA, SECTM1, CCM2L
Column: SupplementaryTable5RNAseqGroupAvs118.xlsx-GSEA-GO-Unnamed_233
Caption: The PBMC transcriptome data from the CF (**Supplementary Table 5**)

Genes (22): IL15RA, SLC35B2, ROCK1, IDO1, CREBRF, GOLGA2, PSMB10, GCH1, COL18A1, CPEB4, PFKFB2, DUSP2, CARD16, SOCS3, GALNS, SH3GL1, MAPK8IP2, SCYL1, DUSP1, PSTPIP2, RGS19, DOCK4
Column: SupplementaryTable5RNAseqGroupAvs118.xlsx-GSEA-GO-Unnamed_234
Caption: The PBMC transcriptome data from the CF (**Supplementary Table 5**)

Genes (21): PSME2, MAP2K7, CANT1, PSMB9, PP2D1, OSGIN1, KIAA0319, UBE2S, STX3, DNAJB9, CHERP, NAPRT, POFUT2, VASN, BTG2, RIC8A, RANBP2, TMF1, FSCN1, SIRT6, ELF4
Column: SupplementaryTable5RNAseqGroupAvs118.xlsx-GSEA-GO-Unnamed_235
Caption: The PBMC transcriptome data from the CF (**Supplementary Table 5**)

Genes (21): HDAC5, SHISA5, ADAMTSL4, RAB21, CISH, MVP, PLIN5, USF1, RHBDF2, FZR1, RCVRN, HOXA2, PSMB3, HSPA6, PSME1, SEC16A, RNF31, BAK1, STK40, TLE4, STX1A
Column: SupplementaryTable5RNAseqGroupAvs118.xlsx-GSEA-GO-Unnamed_236
Caption: The PBMC transcriptome data from the CF (**Supplementary Table 5**)

Genes (21): CRISPLD2, SLA, C9orf72, CHST11, UGCG, CHRM4, S100P, USP42, RGS2, HK2, BAIAP3, BRAT1, KREMEN1, SNX10, AGAP2, RBCK1, PSMB9, RCVRN, CACNA1E, CNIH2, LY96
Column: SupplementaryTable5RNAseqGroupAvs118.xlsx-GSEA-GO-Unnamed_237
Caption: The PBMC transcriptome data from the CF (**Supplementary Table 5**)

Genes (21): PSMB3, UBE2M, TNFRSF9, AGAP2, HK2, MNT, FLOT1, ADAR, LILRB2, CSNK1G2, IQSEC1, CAMKK2, LYPLA2, SFRP2, PLEKHO2, KCNQ1, CDA, NUCB1, PACSIN2, CACNA1D, PIM1
Column: SupplementaryTable5RNAseqGroupAvs118.xlsx-GSEA-GO-Unnamed_238
Caption: The PBMC transcriptome data from the CF (**Supplementary Table 5**)

Genes (21): PARP14, PTPRE, KIRREL3, SHOC2, TNFRSF10C, ARHGDIA, HERC5, VEGFA, AP2A1, SORT1, DAPK2, QSOX1, GADD45G, H3C1, ZBTB7B, UBE2D3, TALDO1, KMT2D, NIBAN1, MYBPC3, KCNJ2
Column: SupplementaryTable5RNAseqGroupAvs118.xlsx-GSEA-GO-Unnamed_239
Caption: The PBMC transcriptome data from the CF (**Supplementary Table 5**)

Genes (21): PXT1, ATP6V0B, YTHDF3, DTX3L, PPP4R2, RASSF5, KDM5B, TLE3, CREBBP, PLEKHM1, ITGB4, H3C4, AZIN1, HCK, IL13RA1, MICALL2, CYRIB, IGF1R, PFKFB2, GLA, PLK3
Column: SupplementaryTable5RNAseqGroupAvs118.xlsx-GSEA-GO-Unnamed_240
Caption: The PBMC transcriptome data from the CF (**Supplementary Table 5**)

Genes (20): GPR37L1, VDR, CETP, MCOLN1, GLUL, GLIS2, DDAH2, RARA, PITPNA, RP2, FFAR3, BOD1L1, PLET1, RNF40, PIK3AP1, TRIM21, ZFP36, IFNGR2, IMPDH1, RNF149
Column: SupplementaryTable5RNAseqGroupAvs118.xlsx-GSEA-GO-Unnamed_241
Caption: The PBMC transcriptome data from the CF (**Supplementary Table 5**)

Genes (19): TNIP1, MCAM, KDM5B, NAA38, NADK, PPP1R3B, VDR, JDP2, S100A11, SLC31A2, LCP1, DCST1, SRPK1, C5AR2, PARP10, AP1M2, RNF213, SPRY3, LMNB1
Column: SupplementaryTable5RNAseqGroupAvs118.xlsx-GSEA-GO-Unnamed_242
Caption: The PBMC transcriptome data from the CF (**Supplementary Table 5**)

Genes (19): TANK, LAMB3, GRB2, WDR48, LPAR2, DUSP2, EPN1, LHFPL2, SAMSN1, TXN, APOA2, CLK3, GPR27, ANKRD13A, IL17REL, SRF, FTH1, SMPDL3B, GABARAPL1
Column: SupplementaryTable5RNAseqGroupAvs118.xlsx-GSEA-GO-Unnamed_243
Caption: The PBMC transcriptome data from the CF (**Supplementary Table 5**)

Genes (20): CLRN1, SEPTIN4, ALPK1, STARD10, TMEM88, INPP5K, TAPBP, GADD45B, RAPGEF3, ALDOA, MVP, HLX, CYRIB, PHF1, CDK16, S1PR4, SIRT6, ANKRD13D, GGT1, PP2D1
Column: SupplementaryTable5RNAseqGroupAvs118.xlsx-GSEA-GO-Unnamed_244
Caption: The PBMC transcriptome data from the CF (**Supplementary Table 5**)

Genes (19): KCNH2, MAP3K11, PTP4A3, NDE1, FOLR3, CDA, TYK2, TIFA, STK40, DMRTC2, RAB8B, COPE, NBN, HRH2, ADORA2A, DYSF, FOS, HSH2D, TBC1D30
Column: SupplementaryTable5RNAseqGroupAvs118.xlsx-GSEA-GO-Unnamed_245
Caption: The PBMC transcriptome data from the CF (**Supplementary Table 5**)

Genes (19): STAT2, BEST1, MAP3K2, SEMA4A, CDC34, CSF2RB, TMEM119, AP3B2, SKAP2, TREML4, C9orf72, RAB8A, TBC1D10B, PHF23, QPCT, DRC1, ACSL3, MEFV, CCN3
Column: SupplementaryTable5RNAseqGroupAvs118.xlsx-GSEA-GO-Unnamed_246
Caption: The PBMC transcriptome data from the CF (**Supplementary Table 5**)

Genes (19): VPS9D1, YPEL5, RRAD, SPRTN, SH3BP1, CASP4, TAP2, SMURF1, SASH3, ULK1, CSNK1D, MIIP, RELL1, UBE2D1, USP10, HCAR2, RAB5A, SPI1, MIDN
Column: SupplementaryTable5RNAseqGroupAvs118.xlsx-GSEA-GO-Unnamed_247
Caption: The PBMC transcriptome data from the CF (**Supplementary Table 5**)

Genes (19): REM2, PSENEN, PIM3, APC2, ADAP1, RAP1GAP, SEMA7A, DNAH17, SYNGR2, NLGN3, PPP4R2, FTL, PFKFB3, ING2, ZYX, DOCK5, MUC5B, JARID2, FUT7
Column: SupplementaryTable5RNAseqGroupAvs118.xlsx-GSEA-GO-Unnamed_248
Caption: The PBMC transcriptome data from the CF (**Supplementary Table 5**)

Genes (19): ICAM3, SASH3, KMT2B, GRK2, DNAJA1, RGL3, DIABLO, NCF4, PRDM5, CD274, ATG3, GRB10, GCH1, TSG101, ANKS1A, RALBP1, PFKFB4, GCA, EPB41L5
Column: SupplementaryTable5RNAseqGroupAvs118.xlsx-GSEA-GO-Unnamed_249
Caption: The PBMC transcriptome data from the CF (**Supplementary Table 5**)

Genes (19): CADM4, ASPH, SMTNL1, IER2, LIMK1, RTN2, GALNS, TLE4, DCP1A, BAD, CRB2, SGK3, LTC4S, ITPRIP, EPG5, TRIM21, ELL, SIPA1, CHMP2A
Column: SupplementaryTable5RNAseqGroupAvs118.xlsx-GSEA-GO-Unnamed_250
Caption: The PBMC transcriptome data from the CF (**Supplementary Table 5**)

Genes (19): ULK1, TMEM132D, CDKN2D, SIPA1L1, NAPRT, TYK2, ELMO2, TNFSF13B, G0S2, KCNK5, TRAFD1, MID1IP1, GNAI2, AANAT, NUMB, PARD6A, WWP2, RERE, CSNK1A1L
Column: SupplementaryTable5RNAseqGroupAvs118.xlsx-GSEA-GO-Unnamed_251
Caption: The PBMC transcriptome data from the CF (**Supplementary Table 5**)

Genes (19): SH2D3C, SH3BP5, MTMR3, HSD3B7, BAIAP3, EIF4A3, KCNJ15, WIPF2, SESN2, MYO9B, PLXNC1, ST3GAL6, NUAK2, TREM1, ALOX5AP, GBP2, LCP2, HSPA6, SLC7A5
Column: SupplementaryTable5RNAseqGroupAvs118.xlsx-GSEA-GO-Unnamed_252
Caption: The PBMC transcriptome data from the CF (**Supplementary Table 5**)

Genes (17): GRINA, CRISPLD2, CR1L, CAMK1G, KCNH4, PPP1R9B, OAZ1, CDH4, SLC16A3, CHRNB2, NFIL3, MT2A, RAB21, GMIP, SH2D3A, UNC5A, F12
Column: SupplementaryTable5RNAseqGroupAvs118.xlsx-GSEA-GO-Unnamed_253
Caption: The PBMC transcriptome data from the CF (**Supplementary Table 5**)

Genes (17): PDLIM7, BIN3, RAB11FIP1, EMD, ROPN1L, IFI30, SIGLEC10, PLEKHO2, PLEK, RFX2, LIMK2, OAZ2, KCNH3, IER3, RALGAPA2, WBP2, FANCA
Column: SupplementaryTable5RNAseqGroupAvs118.xlsx-GSEA-GO-Unnamed_254
Caption: The PBMC transcriptome data from the CF (**Supplementary Table 5**)

Genes (17): ZBTB7B, PIGA, SIRT2, SCN3B, LATS2, RNF144B, SLC26A8, IFI35, KCNH7, SIRT6, SFN, CRTC2, NAPA, MYH9, MKNK2, ARHGAP26, RGS19
Column: SupplementaryTable5RNAseqGroupAvs118.xlsx-GSEA-GO-Unnamed_255
Caption: The PBMC transcriptome data from the CF (**Supplementary Table 5**)

Genes (15): NCF1, FERMT3, PPP4R2, VPS18, KCNK7, BMX, B4GALT5, RXRA, PLEKHG6, MBOAT7, NUB1, VASN, FKBP8, MED25, CYRIB
Column: SupplementaryTable5RNAseqGroupAvs118.xlsx-GSEA-GO-Unnamed_256
Caption: The PBMC transcriptome data from the CF (**Supplementary Table 5**)

Genes (16): GPSM3, TESK2, KCNE1, COP1, RARA, NAIP, CXCL16, SOX6, ADRA2B, MCTP1, SLA, DNAJB6, FMNL1, INPP5J, ARAP3, CRACR2B
Column: SupplementaryTable5RNAseqGroupAvs118.xlsx-GSEA-GO-Unnamed_257
Caption: The PBMC transcriptome data from the CF (**Supplementary Table 5**)

Genes (15): GBP4, THEMIS2, PINK1, TAGAP, NCF2, WARS1, LCP1, MAK, EPAS1, SPI1, EHD1, INSIG1, DNAAF11, RNF19B, CSNK1G2
Column: SupplementaryTable5RNAseqGroupAvs118.xlsx-GSEA-GO-Unnamed_258
Caption: The PBMC transcriptome data from the CF (**Supplementary Table 5**)

Genes (14): CFAP43, SRPK1, AURKAIP1, LTBR, SORL1, SIPA1L2, GRB2, DBN1, INKA2, LIMS2, GBP6, DCLK3, SH3GL1, MAPK8IP1
Column: SupplementaryTable5RNAseqGroupAvs118.xlsx-GSEA-GO-Unnamed_259
Caption: The PBMC transcriptome data from the CF (**Supplementary Table 5**)

Genes (13): RSPH9, FURIN, H2BC4, SMCHD1, GUCY2C, GBP7, CCNG2, VSIR, HLX, BCL2A1, RNF10, SELPLG, DEDD2
Column: SupplementaryTable5RNAseqGroupAvs118.xlsx-GSEA-GO-Unnamed_260
Caption: The PBMC transcriptome data from the CF (**Supplementary Table 5**)

Genes (14): MAP1LC3A, NBN, WLS, TNFSF14, BIK, NHERF4, USP15, EFNB2, H2BC12, ETV5, PSTPIP2, CCNJL, HAMP, CYREN
Column: SupplementaryTable5RNAseqGroupAvs118.xlsx-GSEA-GO-Unnamed_261
Caption: The PBMC transcriptome data from the CF (**Supplementary Table 5**)

Genes (14): CHSY1, STEAP4, PDCD4, KCNQ1, UBR2, MAP3K8, CRABP2, SEMA4A, IGSF9, PADI4, IER5, CCNL1, TOP1, PDCD1
Column: SupplementaryTable5RNAseqGroupAvs118.xlsx-GSEA-GO-Unnamed_262
Caption: The PBMC transcriptome data from the CF (**Supplementary Table 5**)

Genes (14): TMEM127, ZMIZ1, CDK7, MLKL, PPP4C, ZNF219, APOL1, SREBF1, ZFP36L1, ISL2, ITM2B, SHKBP1, SASH3, GGT5
Column: SupplementaryTable5RNAseqGroupAvs118.xlsx-GSEA-GO-Unnamed_263
Caption: The PBMC transcriptome data from the CF (**Supplementary Table 5**)

Genes (14): FUT7, LMTK2, ELAPOR1, ARID5A, GATA1, SRF, YPEL3, PDE2A, SERPIND1, MGRN1, ARFGAP3, CDC42BPG, TBL1X, SUCO
Column: SupplementaryTable5RNAseqGroupAvs118.xlsx-GSEA-GO-Unnamed_264
Caption: The PBMC transcriptome data from the CF (**Supplementary Table 5**)

Genes (13): ANGPT1, SART1, SLIT1, GPR17, DEF8, MAST3, WWC3, ACSL3, FBXL15, MSRB1, KIF13A, KLF5, PHACTR1
Column: SupplementaryTable5RNAseqGroupAvs118.xlsx-GSEA-GO-Unnamed_265
Caption: The PBMC transcriptome data from the CF (**Supplementary Table 5**)

Genes (13): SAMSN1, PLIN3, MKNK1, TYMP, BOD1L1, BATF3, PNPLA8, NFE2L2, MAML3, BAIAP2, CARD19, ZNF516, SEMG1
Column: SupplementaryTable5RNAseqGroupAvs118.xlsx-GSEA-GO-Unnamed_266
Caption: The PBMC transcriptome data from the CF (**Supplementary Table 5**)

Genes (13): PLN, FCGRT, PPP1R3B, VASP, CXCR3, LYPD8, FNIP1, BAK1, CDK11B, PTH2R, GRIP2, MTX1, VMP1
Column: SupplementaryTable5RNAseqGroupAvs118.xlsx-GSEA-GO-Unnamed_267
Caption: The PBMC transcriptome data from the CF (**Supplementary Table 5**)

Genes (12): BMP2, PRELID1, HCAR2, CMTM1, LIMK1, CYTH4, SHB, CSF3R, BASP1, PDCD1LG2, CDK11A, PLEKHB2
Column: SupplementaryTable5RNAseqGroupAvs118.xlsx-GSEA-GO-Unnamed_268
Caption: The PBMC transcriptome data from the CF (**Supplementary Table 5**)

Genes (12): KLF4, PLEKHM2, PREX1, LST1, ZC3H3, CMTM2, LMTK1, SRGN, ELMO2, BATF3, G6PD, SEZ6
Column: SupplementaryTable5RNAseqGroupAvs118.xlsx-GSEA-GO-Unnamed_269
Caption: The PBMC transcriptome data from the CF (**Supplementary Table 5**)

Genes (12): BAK1, MAPK13, TRPM6, ACTN1, ARHGEF40, WIPF2, LASP1, JMJD6, CREB3, DOK4, SBF2, N4BP1
Column: SupplementaryTable5RNAseqGroupAvs118.xlsx-GSEA-GO-Unnamed_270
Caption: The PBMC transcriptome data from the CF (**Supplementary Table 5**)

Paper: PMC7523134 (part 5 of 6)
